Paper: PMC4769654
Gene lists read by software from the paper's tables and supplementary files (Rummagene). Names were converted to human gene symbols, whatever the organism studied; row order is not kept.

Column: v1.xml-Table_1-Genename
Genes (43): ADNP ANK2 ARID1B ASH1L ATRX CHD2 CHD7 CHD8 CUL3 DNMT3A DYRK1A EHMT1 ERBIN ERCC6 FOXP1 HERC2 HRAS INTS6 KDM5B KDM6B KMT2C KMT2D KMT5B MECP2 MET MIB1 NF1 NIPBL PAX5 PHF2 PTEN PTK7 SMC1A SMC2 TBL1XR1 TCF7L2 TNRC6B TRIO TRIP12 TSC1 TSC2 UBE3A WAC
